Paper: PMC8852219
Gene lists read by software from the paper's tables and supplementary files (Rummagene). Names were converted to human gene symbols, whatever the organism studied; row order is not kept.

Column: v1.xml-Table_1-Antibody
Genes (13): CD14, CD19, CD1C, CD4, CD8A, CLEC4C, FCGR3B, IL3RA, PTPRC, SCARF1, STAT1, STAT3, THBD
